Paper: PMC8924146
Source: Rummagene, which extracts columns of genes from supplementary tables. Genes are given as human symbols even where the study used another organism, and not in the table's order.

Column: 10555_2021_Article_9992.nxml--Targets
Caption: of different ABC transporters by miRNAs in cells with acquired resistance to chemotherapy (Table **7**)  MiRNAs and pumps (bold, direct targets; italicized, indirectly downregulated targets)ABCC1ABCB1ABCB9ENPP1ABCG2ABCG2ABCC4ABCC5SPIN1ABCB4CYP2C8UGT2B4UGT2B17ABCC3RAF-1ABCB1DKK2ABCB1TRPC5NFAT3ABCB1eIF4GABCB1ABCC1ABCG2
Genes (7): ABCB1, ABCC4, ABCC3, ABCC1, ABCG2, ABCC5, ABCB9
